Paper: PMC9458373
Source: Rummagene, which extracts columns of genes from supplementary tables. Genes are given as human symbols even where the study used another organism, and not in the table's order.

Column: 3800004.f1.docx-0-Genes
Caption: Supplementary Table 1: primer sequences  Click here for additional data file
Genes (7): C3, PTX3, IL6, IL10, S100A10, SOCS1, CFB
